Source: Rummagene, which extracts columns of genes from supplementary tables. Genes are given as human symbols even where the study used another organism, and not in the table's order.

Genes (5): ABCC3 ABCC1 TAP1 ABCB1 ABCC2
Column: 42003_2025_7560_MOESM2_ESM.xlsx-Fig_S3-Unnamed_1

Paper: PMC11772755
